Paper: PMC12863701
Source: Rummagene, which extracts columns of genes from supplementary tables. Genes are given as human symbols even where the study used another organism, and not in the table's order.

Column: fgene-16-1683576.nxml-TABLE_3-Gene_name; Table3.xlsx-Sheet1-gene_name
Genes (7): ALK, BRAF, BRCA2, ERBB2, KRAS, MET, TP53

Column: fgene-16-1683576.nxml-TABLE_4-Gene_name; Table4.xlsx-Sheet1-gene_name
Genes (6): ERBB3, NRAS, PDE10A, PIK3R1, PTEN, PTGS2

Column: Table3.xlsx-Sheet1-gene_id
Genes (9): AR, BRAF, BRCA2, ISG15, ITGAV, OR4F29, PTEN, RUNX2, YWHAB
